Gene lists read by software from the paper's tables and supplementary files (Rummagene). Names were converted to human gene symbols, whatever the organism studied; row order is not kept.

Genes (19): CARHSP1, CEBPG, FOXJ3, HBP1, KLF10, LBX1, MAF, MAFA, MBD2, PAX7, SIX5, TADA2A, TERF1, TFAM, YBX2, ZNF146, ZNF326, ZNF407, ZNF524
Column: 12711_2024_Article_882.nxml-Table_2-TF

Genes (6): CARHSP1, LBX1, MAFA, PAX7, SIX5, TADA2A
Column: 12711_2024_Article_882.nxml-Table_3-Regulatory_genes_n_6

Genes (81): ABHD5, ADIPOQ, ADK, ADORA1, ADRB1, ARL1, ATAD1, ATP2C1, ATP5F1A, ATP5F1C, ATP5MC3, ATP6V0A2, ATP6V1C1, CARNMT1, CEBPA, CHAC1, CHAC2, CNP, CSNK1A1, CXCL8, DDX1, DDX18, DDX47, DHRS3, DHX9, DLD, EEF1A2, EIF2S1, ELOVL6, ETFA, EXOC7, FBP1, FZD10, G0S2, GCLC, GNL3, GOT1, GPRC5B, HBS1L, HMGCR, HMGCS1, HNRNPK, HSP90AA1, IDH3A, INPPL1, KATNAL1, KIF22, LEP, MAP2K2, MDH1, MED1, MTHFD2, MTIF2, MYO5A, NAMPT, NDUFS1, NEU3, NMNAT2, NUDT14, PDHA1, PDHX, PDSS1, PIGW, PLIN1, PPP1CB, PRKACB, RAB18, RHOT1, RRAS, SDHD, SDR16C5, SUPV3L1, TFRC, TPMT, TSC2, TSHR, UGP2, UMPS, WNT5B, WNT6, WRN
Column: 12711_2024_882_MOESM1_ESM.xlsx-S1_Genes_List1_ClueGO-Gene_names

Genes (922): AACS, ABCA1, ABCC1, ABCC2, ABCC3, ABCD1, ABCD2, ABCD3, ABHD5, ACAA1, ACAA2, ACACB, ACAD10, ACADM, ACADS, ACADSB, ACADVL, ACAT1, ACAT2, ACBD3, ACIN1, ACLY, ACO1, ACO2, ACOT8, ACOX3, ACSF2, ACSL1, ACSL3, ACSL4, ACSL5, ACSL6, ACSM3, ACSM5, ACSS1, ACSS2, ACTL6A, ACTN1, ACTN2, ACTR2, ACTR3, ADA, ADIPOQ, ADPGK, ADSL, AEN, AGL, AGPAT3, AGRN, AHCY, AK9, AKR1A1, AKR1B1, AKR1C3, AKR7A2, AKR7A3, AKT1, AKT2, ALDH2, ALDH4A1, ALDH5A1, ALDH6A1, ALDOA, ALDOB, ALDOC, ALKBH7, AMDHD2, AMPD2, ANGPTL4, ANKH, ANKRD1, ANXA1, ANXA2, AP1B1, AP2A1, AP2B1, AP2M1, AP2S1, APAF1, APEX1, APEX2, APOA1, APOA2, APOC3, APOD, APOE, APOF, APOL1, AQP4, AR, ARG1, ARIH2, ARPC3, ARPC4, ARPP19, ASPG, ASPH, ATF3, ATF4, ATG9A, ATP1B1, ATP1B2, ATP1B3, ATP6AP1, ATP6V1B1, ATP6V1B2, ATP6V1C1, ATP6V1F, ATRN, AUH, AZGP1, BAAT, BCKDK, BDH2, BIRC2, BMAL1, BPGM, BRCA1, BSCL2, BSG, BTBD10, C1QTNF3, C2, C3, CAB39, CALCOCO1, CALCRL, CASP8, CBFA2T3, CBL, CBX3, CCAR1, CCAR2, CCT2, CCT3, CCT4, CCT7, CD2AP, CD36, CD3E, CDK1, CDKN2B, CDS2, CERS1, CERS2, CFL1, CHPT1, CHST1, CHST10, CHSY1, CISD2, CLDN15, CLK2, CLOCK, CLTC, CNBP, CNOT1, COPA, COPS2, COX11, COX4I1, COX6B1, COX6C, COX7A2L, COXFA4L2, CPT1A, CPT2, CROT, CRTC2, CRTC3, CRY1, CRY2, CS, CSE1L, CSNK1A1, CSNK2B, CST3, CUBN, CUL1, CUL3, CYB561, CYB5A, CYB5R3, CYBA, CYC1, CYCS, CYP39A1, D2HGDH, DAD1, DAGLB, DAXX, DCP2, DCUN1D2, DCUN1D3, DCUN1D4, DCXR, DDX1, DDX17, DDX5, DDX6, DECR1, DECR2, DEGS1, DGKQ, DHCR7, DHTKD1, DIAPH1, DLAT, DLL1, DLST, DMGDH, DPF3, DPM3, DTX1, DTX3L, DUT, DZIP3, EBP, ECH1, ECHDC1, ECHDC2, ECHS1, ECI1, ECI2, EDF1, EGFR, EGLN3, EHHADH, EIF2AK3, EIF4G1, ENO1, ENO2, ENO3, ENPP2, ENSA, ENTPD5, EP300, EPM2A, EPN1, EPS15, EPS15L1, ERCC1, ERLIN1, ERLIN2, ETFA, ETFDH, EXD3, FABP1, FADS1, FADS2, FADS6, FAHD1, FAM107A, FAM3A, FAM3C, FANCM, FASN, FBP1, FBP2, FDFT1, FDPS, FDX1, FFAR2, FGF21, FGFR4, FH, FIS1, FKBP4, FLCN, FLNA, FLOT1, FNIP1, FOXO1, FOXO4, FTO, FUS, G3BP1, G6PC1, G6PD, GALK1, GALM, GALT, GAMT, GAPDH, GART, GCDH, GCGR, GCK, GCKR, GCLC, GCLM, GFUS, GH1, GIPR, GLRX, GLRX2, GLRX3, GLRX5, GLUD1, GMEB2, GNAI2, GNAI3, GNMT, GNPAT, GNPDA1, GNPDA2, GOLGA3, GOT1, GOT2, GPANK1, GPD1, GPD1L, GPD2, GPI, GPRC5C, GPT, GPX2, GRB2, GSK3A, GSK3B, GSR, GSTK1, GSTM1, GSTM3, GTF2A1, HAAO, HADH, HADHA, HADHB, HAT1, HDAC1, HDLBP, HIBCH, HIC1, HIP1, HIRA, HK1, HK2, HK3, HMGA1, HMGB1, HMGB2, HMGCL, HMGCR, HMOX1, HNF1A, HNF4A, HNRNPA1, HNRNPK, HNRNPM, HSD17B10, HSD17B3, HSD17B4, HSD17B7, HSD17B8, HSP90AA1, HSP90AB1, HSPA8, HSPB1, HSPD1, ICAM1, IDH1, IDH2, IDH3A, IDH3B, IDH3G, IDI1, IDO1, IFNAR1, IFNLR1, IGF2, IGF2R, IGFBP2, IMMP2L, INSR, IPO11, IPO4, IPO5, IPO7, IPO8, IPO9, IRAG2, IREB2, IRS1, IRS2, ISYNA1, ITGA5, ITSN2, IVD, JAZF1, JUP, KCMF1, KDSR, KIDINS220, KLF10, KPNA1, KPNA2, KPNA5, KPNA6, KPNB1, LAPTM4A, LASP1, LCAT, LDHA, LEPR, LEPROTL1, LIPC, LIPE, LIPG, LMNA, LOXL2, LPCAT2, LPCAT3, LPIN1, LPIN2, LPL, LRPPRC, LYPLA1, LYPLA2, MACF1, MAEA, MAGT1, MAOB, MAPK1, MAPKAP1, MARCHF3, MARCHF7, MARK4, MAT1A, MBD2, MBD3, MBOAT2, MCAT, MCEE, MCM2, MCOLN1, MDH1, MDH2, MDM2, ME1, ME2, MECR, MED20, MED23, MED26, MED27, MED31, MED7, MID1IP1, MLEC, MLST8, MLXIPL, MORC2, MPC2, MST1, MT-CO3, MTA1, MTCH1, MTCL2, MTOR, MTTP, MUL1, MVD, MYBBP1A, MZB1, NAA15, NAMPT, NANP, NAPEPLD, NARS1, NCF1, NCF2, NCOA2, NDFIP2, NDUFA2, NDUFAB1, NDUFAF2, NDUFS1, NDUFS3, NECAB3, NEDD4, NELFB, NELFCD, NEU1, NEU4, NFKBIA, NFKBIB, NGFR, NHLRC1, NLN, NME1, NME3, NME4, NME6, NME7, NMI, NNT, NOD2, NOX4, NPL, NQO1, NQO2, NR1D1, NR1D2, NR1H4, NR3C1, NR4A1, NR4A3, NSDHL, NT5C, NT5C2, NT5C3A, NT5C3B, NTRK1, NUCB2, NUP155, NUP88, NUP98, NYNRIN, OGDH, OGDHL, OGT, OSBPL11, OTUB1, OXCT1, OXSM, P4HA2, PAFAH1B2, PAFAH1B3, PAICS, PARP1, PASK, PC, PCBP1, PCBP2, PCBP4, PCK2, PCNA, PCYT1A, PDCD6, PDCD6IP, PDE12, PDHA1, PDHB, PDK1, PDK2, PDK4, PDLIM1, PDPK1, PDZK1, PEG3, PER2, PEX2, PEX7, PFKFB1, PFKL, PFKM, PFKP, PGAM1, PGK1, PGM1, PGM2, PGM2L1, PGM5, PGR, PHB1, PHGDH, PHKA1, PHKA2, PHKB, PHKG2, PIAS1, PICALM, PIK3CA, PIK3R2, PIN1, PINK1, PKLR, PKM, PKN1, PLA2G12A, PLA2G15, PLA2G1B, PLA2G2A, PLA2G4A, PLAAT4, PLB1, PLBD2, PLCB1, PLCB2, PLCB3, PLCB4, PLCD1, PLCD3, PLCD4, PLCE1, PLCG1, PLCG2, PLCH2, PLD1, PLD2, PLD3, PLIN1, PLTP, PMVK, PNKP, PNLIP, PNPLA2, PNPLA3, PNPLA6, PNPLA7, PNPLA8, PNPT1, POFUT1, POLR1H, PPARA, PPARD, PPARG, PPARGC1A, PPARGC1B, PPBP, PPID, PPP1CA, PPP1CB, PPP1CC, PPP1R1A, PPP1R2, PPP1R3B, PPP1R3D, PPP1R3E, PQBP1, PRCP, PRDX6, PRKAA1, PRKAA2, PRKAB1, PRKAB2, PRKAG1, PRKAG2, PRKAG3, PRKCB, PRKDC, PRMT3, PRMT5, PROX1, PRXL2B, PSAP, PSMA7, PSMC5, PSMD2, PSMD3, PSPH, PTDSS1, PTEN, PTGDS, PTGES2, PTGES3, PTGIS, PTGS2, PTPN11, PTPN2, PTPRN2, PYGL, PYGM, QDPR, RAB10, RAB35, RAB7A, RAB8A, RAC1, RAD18, RAD50, RALBP1, RALY, RAMP2, RAN, RANBP2, RANBP6, RBBP8, RBCK1, RBP4, RBPMS, RBX1, RC3H2, RERE, RIPK3, RNF14, RNF144A, RNF144B, RNF181, RNF185, RNF216, RNF38, RNF5, RNF7, RORA, RORC, RPE, RPS2, RPS3, RPS6KA1, RPS6KA3, RPS6KB1, RPTOR, RUFY1, RUVBL1, RUVBL2, S100A8, SAMHD1, SAP18, SCAP, SCD, SCD5, SCP2, SCRIB, SDCBP, SDHA, SDHB, SDHC, SEC61A1, SEC61B, SEC63, SECISBP2, SELENOS, SERINC1, SERPINC1, SF1, SFRP2, SFXN1, SFXN2, SFXN3, SGIP1, SGK1, SGK2, SH2B1, SH3BGRL3, SHPK, SIAH2, SIRT1, SIRT2, SIRT6, SLC16A1, SLC16A4, SLC17A1, SLC20A1, SLC20A2, SLC22A3, SLC22A5, SLC25A1, SLC25A10, SLC25A11, SLC25A12, SLC25A13, SLC25A17, SLC25A20, SLC25A23, SLC25A24, SLC25A3, SLC25A33, SLC25A4, SLC25A5, SLC25A6, SLC26A6, SLC27A2, SLC27A4, SLC27A5, SLC2A1, SLC2A8, SLC30A1, SLC30A5, SLC35B4, SLC35E1, SLC3A2, SLC7A7, SLC7A8, SLCO1A2, SLCO1C1, SMARCA4, SMARCD2, SMARCE1, SNRPD3, SNX3, SORD, SPTSSA, SRC, SRCAP, SREBF1, SREBF2, SRI, SRRM1, SRSF2, STAT1, STAT5B, STK11, SULT1A1, SULT1B1, SULT2A1, SUMO1, SUPT20H, SUPT7L, SURF1, SYK, TAF10, TAF11, TAF12, TAF6L, TAP1, TATDN1, TBK1, TBXA2R, TCERG1, TDP2, TDRD3, TECR, TELO2, TFIP11, TFRC, TGFBR2, THEM4, THRSP, TIMM17B, TM9SF2, TMBIM6, TNPO1, TNPO2, TNPO3, TOMM20, TOMM22, TOMM40, TOMM7, TOP1, TOP3A, TP53, TPI1, TRAF5, TRAF6, TRAP1, TRIM22, TRIM23, TRIM27, TRIM32, TRIM35, TRIM5, TRIP13, TRMT10A, TRPV4, TSC1, TSC2, TSEN15, TSEN34, TSG101, TSPO, TTC14, TTI1, TTPA, TWIST1, TXN, TXN2, TXNRD1, TXNRD2, TYSND1, UBA1, UBA7, UBE2D1, UBE2D2, UBE2D3, UBE2D4, UBE2E1, UBE2E2, UBE2E3, UBE2I, UBE2K, UBE2L3, UBE2L6, UBE2M, UBE2N, UBE2Q2, UBE2W, UCHL1, UCP2, UCP3, UGDH, UGT1A1, ULK1, UQCR11, URI1, USP15, USP2, USP21, USP28, USP49, VCAM1, VPS26A, VPS26B, VPS29, VPS35, WDR5, WDR77, WNT11, WRN, XDH, XPC, XPO1, XPO5, XRCC5, XRCC6, XYLB, YAP1, YARS1, YES1, YWHAB, YWHAE, YWHAG, YWHAH, ZBTB14, ZBTB7C, ZCCHC10, ZCCHC14, ZNF451, ZNF608, ZNRF2, ZYX
Column: 12711_2024_882_MOESM1_ESM.xlsx-S2_Genes_List2_GUILDify-Gene_Symbol

Genes (1248): ADNP, ADNP2, AEBP2, AFF1, AFF2, AFF4, AHCTF1, AHR, AHRR, AKNA, ALX1, ALX3, ALX4, AR, ARID1A, ARID1B, ARID2, ARID3A, ARID3B, ARID3C, ARID4A, ARID4B, ARID5A, ARID5B, ARNT, ARNT2, ARX, ASCL1, ASCL2, ASCL3, ASCL4, ATF1, ATF2, ATF3, ATF4, ATF5, ATF6, ATF6B, ATOH1, ATOH7, ATOH8, BACH1, BACH2, BARHL1, BARHL2, BARX1, BARX2, BATF, BATF2, BATF3, BAZ2A, BAZ2B, BBX, BCL11A, BCL11B, BCL6, BCL6B, BCLAF1, BHLHA15, BHLHA9, BHLHE22, BHLHE23, BHLHE40, BHLHE41, BLZF1, BMAL1, BMAL2, BNC1, BNC2, BRD2, BSX, CAMTA1, CAMTA2, CAPN15, CARF, CARHSP1, CASZ1, CBFB, CC2D1A, CDC5L, CDIP1, CDX1, CDX2, CDX4, CEBPA, CEBPB, CEBPD, CEBPE, CEBPG, CEBPZ, CENPA, CENPS, CENPT, CHFR, CIC, CIZ1, CLOCK, CNBP, CPEB1, CREB1, CREB3, CREB3L1, CREB3L2, CREB3L3, CREB3L4, CREB5, CREBRF, CREBZF, CREM, CRX, CSDC2, CSDE1, CSRNP1, CSRNP2, CSRNP3, CTCF, CTCFL, CUX1, CUX2, DACH1, DBP, DBX1, DBX2, DDIT3, DEAF1, DLX1, DLX2, DLX3, DLX4, DLX5, DLX6, DMBX1, DMRT1, DMRT2, DMRT3, DMRTA1, DMRTA2, DMRTB1, DMTF1, DNAJC1, DNAJC2, DRGX, DZIP1, E2F1, E2F2, E2F3, E2F4, E2F5, E2F6, E2F7, E2F8, E4F1, EBF1, EBF2, EBF3, EBF4, EGR1, EGR2, EGR3, EGR4, EHF, ELF1, ELF2, ELF3, ELF4, ELF5, ELK1, ELK3, ELK4, EMX1, EMX2, EN1, EN2, EOMES, EPAS1, ERF, ERG, ESR1, ESR2, ESRRA, ESRRB, ESRRG, ETS1, ETS2, ETV1, ETV2, ETV3, ETV3L, ETV4, ETV5, ETV6, ETV7, EVX1, EVX2, FAM170A, FERD3L, FEV, FEZF1, FEZF2, FIGLA, FIZ1, FLI1, FOS, FOSB, FOSL1, FOSL2, FOXA1, FOXA2, FOXA3, FOXB1, FOXB2, FOXC1, FOXC2, FOXD1, FOXD2, FOXD3, FOXE1, FOXE3, FOXF1, FOXF2, FOXG1, FOXH1, FOXI1, FOXI2, FOXI3, FOXJ1, FOXJ2, FOXJ3, FOXK1, FOXK2, FOXL1, FOXM1, FOXN1, FOXN2, FOXN3, FOXO1, FOXO3, FOXO4, FOXO6, FOXP2, FOXP3, FOXP4, FOXQ1, FOXR1, FOXR2, FOXS1, GABPA, GABPB1, GATA1, GATA2, GATA3, GATA4, GATA5, GATA6, GATAD1, GATAD2A, GATAD2B, GBX1, GBX2, GCFC2, GCM1, GCM2, GFI1, GFI1B, GLI1, GLI2, GLI3, GLI4, GLIS1, GLIS2, GLIS3, GLMP, GMEB1, GMEB2, GPBP1, GRHL1, GRHL2, GRHL3, GSC, GSC2, GSX1, GSX2, GTF2I, GTF2IRD1, GTF3A, GZF1, HAND1, HAND2, HBP1, HDX, HELT, HES1, HES2, HES3, HES4, HES5, HES6, HES7, HESX1, HEY1, HEY2, HEYL, HHEX, HIC1, HIC2, HIF1A, HINFP, HIVEP1, HIVEP2, HIVEP3, HLF, HLX, HMBOX1, HMG20A, HMG20B, HMGB1, HMGB2, HMGB4, HMGXB3, HMGXB4, HMX1, HMX2, HMX3, HNF1A, HNF1B, HNF4A, HNF4G, HOMEZ, HOXA1, HOXA10, HOXA11, HOXA13, HOXA2, HOXA3, HOXA4, HOXA5, HOXA7, HOXB1, HOXB13, HOXB2, HOXB3, HOXB4, HOXB5, HOXB6, HOXB7, HOXB8, HOXB9, HOXC10, HOXC11, HOXC12, HOXC13, HOXC4, HOXC5, HOXC6, HOXC8, HOXC9, HOXD1, HOXD10, HOXD11, HOXD12, HOXD13, HOXD3, HOXD4, HOXD8, HOXD9, HSF1, HSF2, HSF4, HSF5, ID1, ID2, ID3, ID4, IKZF1, IKZF2, IKZF3, IKZF4, IKZF5, INSM1, INSM2, IQGAP1, IRF1, IRF2, IRF3, IRF4, IRF5, IRF6, IRF7, IRF8, IRF9, IRX1, IRX2, IRX3, IRX4, IRX5, IRX6, ISL1, ISL2, ISX, JARID2, JAZF1, JDP2, JUNB, KHSRP, KIAA1549, KLF1, KLF10, KLF11, KLF12, KLF13, KLF14, KLF15, KLF16, KLF17, KLF2, KLF3, KLF4, KLF5, KLF6, KLF7, KLF8, KLF9, KMT2C, L3MBTL1, L3MBTL3, L3MBTL4, LBX1, LBX2, LCORL, LEF1, LHX1, LHX2, LHX3, LHX4, LHX5, LHX6, LHX8, LHX9, LIN28A, LIN28B, LITAF, LMX1A, LMX1B, LRRFIP2, LTF, LYAR, LYL1, MAEL, MAF, MAF1, MAFA, MAFB, MAFF, MAFG, MAFK, MAX, MAZ, MBD1, MBD2, MBD3, MBD4, MECOM, MECP2, MEF2A, MEF2B, MEF2C, MEF2D, MEIOSIN, MEIS1, MEIS2, MEIS3, MEOX1, MEOX2, MESP1, MESP2, MGA, MIDEAS, MIER1, MIER2, MIER3, MIS18BP1, MITF, MIXL1, MKX, MLLT10, MLX, MLXIP, MLXIPL, MNT, MNX1, MSC, MSGN1, MSX1, MSX2, MTA1, MTA2, MTA3, MTF1, MXD1, MXD3, MXD4, MXI1, MYB, MYBL1, MYBL2, MYC, MYCL, MYCN, MYEF2, MYF5, MYF6, MYNN, MYOD1, MYOG, MYRF, MYRFL, MYSM1, MYT1, MYT1L, MZF1, NCOA1, NCOR1, NCOR2, NEUROD1, NEUROD2, NEUROD4, NEUROD6, NEUROG1, NEUROG2, NEUROG3, NFAT5, NFATC1, NFATC2, NFATC3, NFATC4, NFE2, NFE2L1, NFE2L2, NFE2L3, NFIA, NFIB, NFIC, NFIL3, NFIX, NFKB1, NFKB2, NFRKB, NFX1, NFXL1, NFYA, NFYB, NFYC, NHLH1, NHLH2, NKRF, NME2, NOBOX, NOTO, NPAS1, NPAS2, NPAS4, NR0B1, NR0B2, NR1D1, NR1D2, NR1H2, NR1H3, NR1H4, NR1I2, NR1I3, NR2C1, NR2C2, NR2E1, NR2E3, NR2F1, NR2F2, NR2F6, NR3C1, NR3C2, NR4A1, NR4A2, NR4A3, NR5A1, NR6A1, NRF1, NRL, NSD2, OLIG1, OLIG2, OLIG3, ONECUT1, ONECUT2, ONECUT3, OSR1, OSR2, OTP, OTX1, OVOL1, OVOL2, PARP12, PATZ1, PAX1, PAX2, PAX3, PAX4, PAX5, PAX6, PAX7, PAX9, PAXBP1, PBRM1, PBX1, PBX2, PBX3, PBX4, PDX1, PGR, PHB1, PHOX2A, PHOX2B, PHTF1, PIAS1, PIAS2, PIAS3, PIAS4, PITX2, PITX3, PKNOX1, PKNOX2, PLAG1, PLAGL1, PLAGL2, PLEK, PMS1, POF1B, POLR3B, POU1F1, POU2F1, POU2F2, POU2F3, POU3F1, POU3F2, POU3F3, POU3F4, POU4F1, POU4F2, POU4F3, POU5F2, POU6F2, PPARA, PPARD, PPARG, PRDM1, PRDM10, PRDM11, PRDM12, PRDM13, PRDM14, PRDM15, PRDM16, PRDM2, PRDM4, PRDM5, PRDM6, PRDM8, PREB, PROP1, PROX1, PROX2, PRRX1, PRRX2, PTF1A, PURB, PURG, RABEP1, RAG1, RARA, RARB, RARG, RASSF4, RAX, RAX2, RBAK, RBCK1, RBPJ, RBPJL, RCOR1, RCOR2, RCOR3, REL, RELA, RELB, REPIN1, RERE, REST, REV1, RFX1, RFX2, RFX3, RFX5, RFX6, RFX7, RFX8, RFXANK, RLF, RORA, RORB, RORC, RREB1, RUNX1, RUNX2, RUNX3, RXRA, RXRB, RXRG, SALL1, SALL2, SALL3, SALL4, SATB1, SATB2, SCRT1, SCRT2, SCX, SEBOX, SETBP1, SETDB1, SETDB2, SHOX2, SIM1, SIM2, SIX1, SIX2, SIX3, SIX4, SIX5, SIX6, SLC2A4RG, SMAD1, SMAD2, SMAD3, SMAD4, SMAD5, SMAD6, SMAD7, SMAD9, SMARCA1, SMARCAL1, SMARCC1, SMARCC2, SMARCE1, SNAI1, SNAI2, SNAI3, SNAPC4, SON, SOX1, SOX10, SOX11, SOX12, SOX13, SOX14, SOX15, SOX17, SOX18, SOX2, SOX21, SOX3, SOX30, SOX4, SOX5, SOX6, SOX8, SOX9, SP1, SP110, SP2, SP3, SP4, SP5, SP6, SP7, SP8, SP9, SPDEF, SPI1, SPZ1, SREBF1, SREBF2, SRF, SRY, SSRP1, ST18, STAT1, STAT2, STAT3, STAT4, STAT5A, STAT5B, STAT6, TADA2A, TADA2B, TAL1, TAL2, TAPBP, TAX1BP1, TBR1, TBX1, TBX10, TBX15, TBX18, TBX19, TBX2, TBX20, TBX21, TBX22, TBX3, TBX4, TBX5, TBX6, TBXT, TCF12, TCF15, TCF19, TCF21, TCF23, TCF25, TCF3, TCF4, TCF7, TCF7L1, TCF7L2, TCFL5, TEAD1, TEAD2, TEAD3, TEAD4, TEF, TERB1, TERF1, TERF2, TET2, TFAM, TFAP2A, TFAP2B, TFAP2C, TFAP2D, TFAP2E, TFAP4, TFB1M, TFCP2, TFCP2L1, TFDP2, TFE3, TFEB, TFEC, TGIF1, TGIF2, THAP1, THAP11, THAP2, THAP3, THAP4, THAP5, THAP6, THAP7, THAP9, THRA, THRB, THYN1, TLX1, TLX2, TLX3, TMF1, TOX, TOX2, TOX3, TOX4, TP53, TP63, TP73, TRERF1, TRPS1, TSC22D1, TSC22D2, TSC22D3, TSC22D4, TSHZ1, TSHZ3, TTF1, TUB, TULP1, TULP2, TULP3, TULP4, TWIST1, TWIST2, UBP1, UBTF, UNCX, USF1, USF2, USF3, VAX1, VAX2, VDR, VEZF1, VSX1, VSX2, WDHD1, WT1, XBP1, XPA, YBX1, YBX2, YBX3, YEATS4, YY1, ZBED1, ZBED2, ZBED3, ZBED4, ZBED5, ZBTB1, ZBTB10, ZBTB11, ZBTB12, ZBTB14, ZBTB16, ZBTB17, ZBTB18, ZBTB2, ZBTB20, ZBTB21, ZBTB24, ZBTB25, ZBTB26, ZBTB3, ZBTB32, ZBTB33, ZBTB34, ZBTB35, ZBTB37, ZBTB38, ZBTB39, ZBTB4, ZBTB40, ZBTB41, ZBTB42, ZBTB43, ZBTB44, ZBTB45, ZBTB46, ZBTB47, ZBTB48, ZBTB49, ZBTB5, ZBTB6, ZBTB7A, ZBTB7B, ZBTB7C, ZBTB8A, ZEB1, ZEB2, ZFAT, ZFHX2, ZFHX3, ZFHX4, ZFP1, ZFP14, ZFP2, ZFP28, ZFP30, ZFP36L1, ZFP36L2, ZFP37, ZFP42, ZFP57, ZFP62, ZFP64, ZFP69B, ZFP82, ZFP90, ZFP92, ZFPM1, ZFPM2, ZFTA, ZGLP1, ZGPAT, ZHX1, ZHX2, ZHX3, ZIC1, ZIC2, ZIC3, ZIC4, ZIC5, ZIM3, ZKSCAN1, ZKSCAN2, ZKSCAN8, ZMAT1, ZMAT3, ZMIZ1, ZNF10, ZNF112, ZNF12, ZNF132, ZNF133, ZNF134, ZNF135, ZNF140, ZNF142, ZNF143, ZNF146, ZNF148, ZNF157, ZNF16, ZNF165, ZNF169, ZNF174, ZNF175, ZNF18, ZNF182, ZNF184, ZNF189, ZNF19, ZNF197, ZNF2, ZNF200, ZNF202, ZNF205, ZNF207, ZNF213, ZNF215, ZNF217, ZNF219, ZNF227, ZNF23, ZNF232, ZNF234, ZNF235, ZNF236, ZNF239, ZNF24, ZNF248, ZNF25, ZNF250, ZNF251, ZNF26, ZNF260, ZNF263, ZNF264, ZNF268, ZNF274, ZNF275, ZNF276, ZNF277, ZNF280A, ZNF280B, ZNF280C, ZNF281, ZNF282, ZNF283, ZNF287, ZNF292, ZNF3, ZNF304, ZNF316, ZNF317, ZNF318, ZNF319, ZNF32, ZNF322, ZNF326, ZNF329, ZNF331, ZNF333, ZNF335, ZNF341, ZNF35, ZNF354A, ZNF354C, ZNF358, ZNF362, ZNF366, ZNF382, ZNF383, ZNF384, ZNF385A, ZNF394, ZNF395, ZNF396, ZNF397, ZNF398, ZNF404, ZNF407, ZNF408, ZNF41, ZNF410, ZNF414, ZNF423, ZNF436, ZNF438, ZNF444, ZNF445, ZNF446, ZNF449, ZNF454, ZNF461, ZNF467, ZNF469, ZNF470, ZNF473, ZNF48, ZNF483, ZNF488, ZNF496, ZNF501, ZNF502, ZNF503, ZNF507, ZNF510, ZNF512, ZNF512B, ZNF513, ZNF514, ZNF516, ZNF518B, ZNF521, ZNF524, ZNF526, ZNF527, ZNF532, ZNF536, ZNF541, ZNF544, ZNF550, ZNF554, ZNF555, ZNF558, ZNF565, ZNF566, ZNF567, ZNF568, ZNF570, ZNF572, ZNF574, ZNF575, ZNF576, ZNF577, ZNF579, ZNF580, ZNF581, ZNF582, ZNF584, ZNF596, ZNF599, ZNF606, ZNF609, ZNF613, ZNF614, ZNF618, ZNF619, ZNF621, ZNF622, ZNF623, ZNF628, ZNF629, ZNF630, ZNF639, ZNF641, ZNF644, ZNF646, ZNF648, ZNF649, ZNF652, ZNF653, ZNF654, ZNF655, ZNF660, ZNF662, ZNF664, ZNF667, ZNF668, ZNF671, ZNF672, ZNF674, ZNF683, ZNF684, ZNF687, ZNF688, ZNF689, ZNF691, ZNF692, ZNF696, ZNF697, ZNF7, ZNF70, ZNF706, ZNF71, ZNF710, ZNF711, ZNF713, ZNF740, ZNF746, ZNF750, ZNF75D, ZNF76, ZNF768, ZNF770, ZNF771, ZNF772, ZNF777, ZNF782, ZNF784, ZNF786, ZNF787, ZNF789, ZNF79, ZNF790, ZNF791, ZNF792, ZNF8, ZNF800, ZNF805, ZNF81, ZNF827, ZNF831, ZNF835, ZNF852, ZNF853, ZNF865, ZNF891, ZNFX1, ZSCAN10, ZSCAN12, ZSCAN16, ZSCAN2, ZSCAN20, ZSCAN23, ZSCAN25, ZSCAN26, ZSCAN30, ZSCAN31, ZSCAN4, ZSCAN9, ZXDC
Column: 12711_2024_882_MOESM1_ESM.xlsx-S3_Genes_AnimalTFDB-Unnamed_1

Genes (851): AATF, ABL1, ABRA, ABT1, ACTB, ACTL6A, ACTL6B, ACTN1, ACTN2, ACTN4, ACTR5, ACTR6, ACTR8, ADRB2, AEBP1, AIP, AJUBA, ALPK3, ANKAR, ANKRA2, ANKRD1, ANKRD2, ANXA4, APBB1, ARGLU1, ARHGAP35, ARHGAP5, ARHGEF5, ARL2BP, ARRB1, ARRB2, ASCC1, ASCC2, ASCC3, ASF1A, ASF1B, ASH1L, ASH2L, ASXL1, ATAD2, ATF7IP, ATF7IP2, ATN1, ATRX, ATXN7L3, AURKAIP1, AURKB, AXIN1, BAHCC1, BANP, BAZ1A, BAZ1B, BCAS3, BCL10, BCL3, BCL9, BCL9L, BDP1, BEND3, BEND6, BEX1, BIRC3, BIRC5, BLM, BRCA1, BRCA2, BRD1, BRD3, BRD4, BRD7, BRF1, BRF2, BRIP1, BRMS1, BRMS1L, BRWD1, BTAF1, BTG1, BTK, BTN1A1, BTRC, BUD31, C6orf89, CALCOCO1, CALR, CAMK2A, CAMK2D, CAMK4, CARM1, CASP8AP2, CAVIN1, CBFA2T2, CBFA2T3, CBL, CBX2, CBX4, CBX5, CBX6, CBX7, CBX8, CCAR1, CCAR2, CCDC59, CCDC62, CCDC85B, CCNA1, CCND1, CCNH, CCNK, CCNT1, CD3D, CDC73, CDK12, CDK13, CDK2, CDK5, CDK5R1, CDK5RAP3, CDK7, CDK8, CDK9, CDKN1B, CDYL, CDYL2, CECR2, CENPB, CENPF, CENPU, CEP290, CGGBP1, CHAF1B, CHD1, CHD1L, CHD3, CHD4, CHD6, CHD7, CHD8, CHEK2, CHRAC1, CHUK, CIDEA, CIITA, CIRSR, CITED2, CITED4, CLU, CNOT1, CNOT10, CNOT11, CNOT2, CNOT3, CNOT6, CNOT6L, CNOT7, CNOT8, CNOT9, COMMD1, COPS2, COPS5, CREBBP, CREG1, CRK, CRTC1, CRTC2, CRY1, CRYM, CSNK2A2, CSRP3, CTBP1, CTBP2, CTDP1, CTDSP1, CTH, CTNNB1, CTNNBIP1, CTNND1, CTNND2, CTR9, CXXC1, CXXC5, DAB2, DACT1, DAPK3, DAXX, DCAF1, DCAF6, DCC, DDX1, DDX17, DDX20, DDX39B, DDX5, DDX54, DEPDC1, DGKQ, DHX33, DHX36, DHX9, DLG4, DMAP1, DNAJA3, DNAJB1, DNMT1, DNMT3B, DNTTIP2, DOT1L, DPF1, DPF2, DPF3, DPY30, DR1, DRAP1, DSCAM, DTX1, DUSP26, DVL2, DVL3, DYRK1B, EAF2, EAPP, ECD, EDF1, EDRF1, EED, EGFR, EGLN1, EGLN2, EHMT1, EHMT2, ELANE, ELL, ELL2, ELL3, ELOC, ELP2, ELP3, ELP4, EMSY, ENG, ENO1, ENY2, EP300, EPC1, EPC2, ERBB2, ERBB4, ERBIN, ERCC2, ERCC3, ERN1, ESF1, EWSR1, EYA1, EYA2, EYA3, EYA4, EZH1, EZH2, EZR, FBP1, FBRS, FBXW11, FBXW7, FGF1, FGF2, FGFR2, FHIT, FHL2, FHL3, FHL5, FLII, FRK, FUS, GMNN, GNL3, GRHPR, GRIP1, GSK3B, GTF2A1, GTF2B, GTF2F1, GTF2H1, GTF2H3, GTF2H4, GTF2H5, H1-3, H2AZ1, HABP4, HAT1, HCFC1, HCFC2, HCK, HCLS1, HDAC1, HDAC10, HDAC11, HDAC2, HDAC3, HDAC4, HDAC5, HDAC6, HDAC7, HDAC8, HDAC9, HDGF, HDGFL2, HEATR1, HELLS, HELZ2, HEXIM2, HIF1AN, HIPK1, HIPK2, HIPK3, HIRA, HLTF, HMOX1, HNRNPD, HNRNPU, HR, HSBP1, HSBP1L1, HSPA8, HTATIP2, HTATSF1, HYAL2, ICE2, IKBKB, IKBKG, ILF2, ILK, ING3, ING5, INO80, INO80D, INO80E, INSR, IRF2BPL, ITCH, JADE1, JAK2, JMJD1C, JMJD4, JMY, JUP, KANK1, KAT2A, KAT2B, KAT5, KAT6A, KAT6B, KAT8, KCNIP3, KDM1A, KDM1B, KDM2A, KDM2B, KDM3A, KDM3B, KDM4B, KDM4C, KDM5A, KDM5B, KDM5C, KDM6A, KDM6B, KDM7A, KDM8, KMT2A, KMT2E, KMT5A, KMT5B, KMT5C, L3MBTL2, LANCL2, LBH, LDB1, LDB2, LEO1, LGALS12, LIMD1, LIN54, LMCD1, LMO1, LMO2, LOXL2, LOXL3, LPIN1, LPIN2, LPIN3, LPXN, LRIF1, LRPPRC, LRRK2, LZTS1, MACROH2A2, MAD2L2, MAGED1, MAK, MALT1, MAML1, MAML2, MBTD1, MCIDAS, MCRS1, MDFI, MDM2, MDM4, MEAF6, MED1, MED10, MED11, MED12, MED12L, MED13, MED13L, MED14, MED15, MED16, MED19, MED20, MED21, MED22, MED23, MED27, MED28, MED30, MED31, MED4, MED6, MED7, MED8, MED9, MEN1, MLLT1, MLLT3, MLLT6, MMS19, MNAT1, MNDA, MORF4L1, MORF4L2, MPHOSPH8, MRGBP, MRTFA, MRTFB, MSL3, MTDH, MTF2, MTOR, MTPN, MYBBP1A, MYCBP2, MYO6, MYOCD, N4BP2L2, NAA15, NAB1, NAB2, NCK1, NCOA2, NCOA3, NCOA4, NCOA7, NDUFA13, NEDD8, NELFA, NELFB, NELFCD, NFATC2IP, NFKBIA, NFKBIB, NFKBID, NFKBIZ, NIBAN2, NIF3L1, NIPBL, NKAP, NLK, NLRP12, NLRP3, NMI, NOC2L, NOD2, NOL11, NONO, NOTCH1, NOTCH2, NOTCH3, NOTCH4, NPAT, NPM1, NPM2, NPM3, NRBF2, NRIP1, NRIP2, NSD1, NSD3, NSMCE4A, NUCLEOLIN, NUDT5, NUP62, NUP98, OGT, ORC2, PABPC1L, PADI2, PAF1, PARK7, PARP14, PARP15, PARP9, PAWR, PBXIP1, PCBD1, PCGF2, PCGF3, PCGF6, PDCD4, PDLIM1, PELI1, PELP1, PER2, PEX14, PEX2, PHF1, PHF10, PHF12, PHF19, PHF2, PHF20, PHF21A, PHF21B, PHF5A, PHF8, PHIP, PICALM, PID1, PIDD1, PIH1D1, PIK3R1, PIM3, PIN1, PINK1, PIR, PLK1, PLK3, PLRG1, PMF1, PML, PNRC1, PNRC2, POLR3C, POLR3F, POU2AF1, PPARGC1A, PPARGC1B, PPHLN1, PPID, PPRC1, PQBP1, PRAME, PRDX5, PRMT1, PRMT2, PRMT5, PRMT6, PRMT7, PRMT8, PRPF6, PSEN1, PSPC1, PUF60, RAD21, RAF1, RAI1, RALGAPA1, RALY, RAP2C, RASD1, RB1, RBBP4, RBBP5, RBBP7, RBFOX2, RBL1, RBL2, RBM14, RBM15, RBM15B, RBM39, RBMX, RBPMS, RBX1, RECQL5, REXO4, RFXAP, RGCC, RHOA, RING1, RIPK3, RIPPLY1, RITA1, RLIM, RNF10, RNF111, RNF14, RNF141, RNF2, RNF20, RNF25, RNF4, RNF6, RNF8, RPAP2, RPRD1A, RPRD1B, RPTOR, RRN3, RSF1, RTF1, RUNX1T1, RUVBL1, RUVBL2, RWDD3, RYBP, S100A8, S100A9, SACK1G, SAFB, SAFB2, SAP130, SAP18, SAP30, SAP30BP, SAP30L, SAV1, SCAI, SCAND1, SCMH1, SDR16C5, SENP1, SERTAD2, SERTAD3, SETD2, SETD3, SETD6, SETD7, SF1, SFMBT1, SFMBT2, SFR1, SFRP4, SFSWAP, SGF29, SGK1, SIAH2, SIN3A, SIN3B, SIRT1, SIRT2, SIRT3, SIRT5, SIRT6, SIRT7, SKAP1, SKI, SKIC8, SKIL, SKOR1, SKOR2, SLC19A1, SLC25A15, SLC26A3, SLC30A9, SLTM, SMARCA2, SMARCA4, SMARCA5, SMARCAD1, SMARCB1, SMARCD1, SMARCD3, SMURF1, SMURF2, SMYD1, SMYD2, SMYD3, SNAPC2, SNAPC5, SND1, SNIP1, SNW1, SNX6, SPAG8, SPEN, SQSTM1, SRA1, SRC, SRFBP1, SRSF2, SS18, SS18L1, SS18L2, SSBP2, SSBP3, STK3, STK36, STRAP, STRN3, SUDS3, SUFU, SUPT16H, SUPT20H, SUPT4H1, SUPT5H, SUPT6H, SUPT7L, SUV39H1, SUV39H2, SUZ12, SYK, TAB1, TAB3, TADA1, TADA3, TAF11, TAF12, TAF13, TAF15, TAF1A, TAF1B, TAF1C, TAF1D, TAF2, TAF3, TAF4B, TAF5, TAF5L, TAF6, TAF6L, TAF7, TAF7L, TAF8, TAF9, TAF9B, TARBP1, TASOR, TBL1XR1, TBPL1, TBPL2, TCEA1, TCEA2, TCERG1, TCERG1L, TCF20, TDG, TDP2, TDRD3, TENM1, TESC, TFB2M, TGFB1, TGFB1I1, TGS1, THOC5, THRAP3, THRSP, TIMELESS, TIRAP, TLE1, TLE2, TLE3, TLE4, TNIP1, TNIP2, TNKS, TNNI2, TNP1, TOB1, TOB2, TONSL, TOP1, TOP1MT, TOPORS, TP53BP1, TPR, TRADD, TRAF6, TRAK1, TRAK2, TRAPPC2, TRIB1, TRIB3, TRIM11, TRIM24, TRIM25, TRIM27, TRIM28, TRIM29, TRIM32, TRIM33, TRIM37, TRIM5, TRIM6, TRIM8, TRIP11, TRIP13, TRIP4, TRIP6, TRRAP, TSPYL2, TTF2, TXLNG, TXNIP, UFL1, URI1, UTF1, UTP4, UXT, VEGFA, VGLL1, VGLL2, VGLL3, VGLL4, WAC, WBP2, WDR77, WDTC1, WNT3A, WNT7B, WTIP, WWC1, WWOX, WWP1, WWP2, WWTR1, XRCC6, XRN2, YAF2, YAP1, YEATS2, YWHAB, ZCCHC18, ZMYM2, ZMYND11, ZNF451, ZNF638, ZNF703
Column: 12711_2024_882_MOESM1_ESM.xlsx-S3_Genes_AnimalTFDB-Unnamed_6

Genes (364): ABHD15, ABHD17B, ABHD5, ADGRG5, ADIPOQ, ADK, ADO, ADORA1, ADRA1D, ADRB1, ADSS2, AFG1L, ALAD, AMMECR1L, ANKRD46, AP1G1, AP3M1, AP4E1, APCDD1, APOOL, ARHGAP10, ARK2N, ARL1, ARL15, ARSA, ASB10, ATAD1, ATP2C1, ATP5F1A, ATP5F1C, ATP5MC3, ATP6AP2, ATP6V0A2, ATP6V1C1, ATXN1L, BFAR, BMS1, BRAP, BTG1, C2orf42, CALCR, CALU, CAMK2B, CAND2, CARHSP1, CARNMT1, CCDC102A, CCDC117, CCDC127, CCDC25, CCDC85B, CCDC91, CDADC1, CDC40, CDH15, CDKN3, CEBPA, CEBPG, CEP57, CFAP100, CHAC1, CHAC2, CHD5, CHUK, CKAP5, CNEP1R1, CNOT8, CNP, CPD, CPOX, CRBN, CSGALNACT2, CSNK1A1, CXCL8, CXXC5, CYCS, CYLD, CYP2D6, CYP4B1, DBX1, DCAF13, DDX1, DDX18, DDX47, DHRS3, DHX9, DIMT1, DKKL1, DLD, DNAJA2, DNAJB9, DNAJC11, DTNBP1, EAF1, EDF1, EEF1A2, EFNB2, EIF2S1, EIF3A, EIF4G2, ELOVL6, ENOX1, ENTREP3, ERLEC1, ETFA, EXOC7, FAABTP, FAM171A2, FBP1, FBXL22, FBXO28, FBXO6, FGFR4, FOXJ3, FZD10, G0S2, GADD45G, GALNT15, GAREM2, GCLC, GDF1, GDPD2, GGNBP2, GNL3, GNPTAB, GOT1, GPRC5B, GRSF1, GTF2B, HAPLN3, HBP1, HBS1L, HDGFL2, HERC4, HMGCR, HMGCS1, HNRNPK, HOXB6, HP1BP3, HSP90AA1, HSPA9, IDH3A, IGFALS, IL22RA1, IMMT, INPPL1, IPO5, IQSEC1, KATNAL1, KBTBD11, KCNT1, KGD4, KIF22, KIFBP, KLF10, KLHL2, KPNA1, LBX1, LEP, LEPROTL1, LGALS12, LIN7B, LPIN1, LRATD1, LRFN1, LRWD1, LSM14A, LTBP3, MAF, MAFA, MAMSTR, MAP2K2, MATN4, MBD2, MCL1, MCTP2, MDH1, MED1, MEMO1, MFAP3, MFSD1, MKKS, MMAA, MMADHC, MRPL35, MRPL44, MRPL47, MRPS10, MRPS26, MRS2, MTHFD2, MTIF2, MTMR10, MTX2, MYO5A, NAA25, NAMPT, NARS1, NDUFAF4, NDUFAF5, NDUFS1, NEU3, NGFR, NIFK, NIPA2, NKAPD1, NMD3, NMNAT2, NMRAL1, NMRK1, NOG, NOLC1, NUDCD1, NUDT14, NUFIP1, NUP35, OBSL1, OPRL1, OSBPL1A, OSGIN2, PACS2, PAX7, PCGF2, PDCD10, PDCD1LG2, PDE8A, PDHA1, PDHX, PDLIM3, PDSS1, PHKA1, PIGW, PIK3C2G, PJA2, PLCD3, PLEKHB2, PLIN1, PLPP7, PNO1, PNPLA8, POLR2M, POMGNT1, PPIF, PPP1CB, PPP1R1B, PPP1R3D, PRELP, PRKACB, PRPF38A, PSEN1, PSMD12, PSMG4, PTK6, PTPRU, PUM1, QRSL1, RAB18, RAB3GAP1, RABEP2, RALGAPB, RBM18, REXO2, RGS19, RHOT1, RIC1, RIDA, RNF146, RNPEPL1, RPN2, RPS5, RRAS, RRP15, SARAF, SARM1, SBDS, SCN2B, SDCBP, SDHD, SDR16C5, SEC22B, SEC23IP, SELENOT, SEPTIN1, SERINC1, SERPINC1, SF3B3, SFRP5, SHOC2, SIAH1, SIX5, SLC30A6, SLC31A1, SLC35A1, SLC35G1, SLC44A2, SLC75A1, SMG7, SNW1, SOD2, SOD3, SPIDR, SRP9, SRPK1, SRPK3, SULT1A3, SUPV3L1, TADA2A, TAPT1, TBC1D15, TBC1D16, TBKBP1, TCEA1, TENT5C, TERF1, TFAM, TFB2M, TFRC, THUMPD1, TIMM17A, TIMM8A, TMEM161B, TMEM255A, TMEM41B, TMEM52, TOMM20, TPMT, TPP2, TRAPPC13, TRIM3, TRMT10C, TRPM3, TSC2, TSHR, TSPAN4, TUSC3, TXNDC9, UBAP1, UBE2D1, UBLCP1, UGP2, UMPS, UNC119, UNC93A, UQCRC2, UQCRFS1, VDAC2, VGLL2, VPS50, VWA7, WDR26, WDR89, WNT5B, WNT6, WRN, WTAP, XPOT, YBX2, YIPF4, ZMYM5, ZNF146, ZNF326, ZNF407, ZNF524, ZRANB1
Column: 12711_2024_882_MOESM2_ESM.xlsx-network_matrix_only_cutoff_0_29-Gene_name; 12711_2024_882_MOESM2_ESM.xlsx-network_matrix_only_cutoff_0_29-Gene_name_1; 12711_2024_882_MOESM2_ESM.xlsx-cim_matrix_cutoff_0_29-Gene_name

Genes (293): ABHD17B, ABHD5, ADIPOQ, ADK, ADO, ADSS2, ALAD, AMMECR1L, ANKRD46, AP1G1, AP3M1, AP4E1, APCDD1, APOOL, ARHGAP10, ARK2N, ARL1, ASB10, ATAD1, ATP2C1, ATP5F1A, ATP5F1C, ATP5MC3, ATP6AP2, ATP6V0A2, ATP6V1C1, ATXN1L, BFAR, BMS1, BRAP, BTG1, C2orf42, CALU, CAMK2B, CAND2, CARHSP1, CARNMT1, CCDC102A, CCDC117, CCDC127, CCDC25, CCDC85B, CCDC91, CDADC1, CDC40, CDH15, CEBPG, CEP57, CHUK, CKAP5, CNEP1R1, CNOT8, CNP, CPD, CPOX, CRBN, CSGALNACT2, CSNK1A1, CXXC5, CYCS, CYLD, DCAF13, DDX1, DDX18, DDX47, DHRS3, DHX9, DIMT1, DLD, DNAJA2, DNAJB9, DNAJC11, DTNBP1, EAF1, EDF1, EEF1A2, EFNB2, EIF2S1, EIF3A, EIF4G2, ENTREP3, ERLEC1, ETFA, EXOC7, FAABTP, FBXO28, FBXO6, FGFR4, FOXJ3, GADD45G, GALNT15, GAREM2, GCLC, GDF1, GGNBP2, GNL3, GNPTAB, GOT1, GPRC5B, GRSF1, GTF2B, HBP1, HBS1L, HDGFL2, HERC4, HMGCR, HMGCS1, HNRNPK, HP1BP3, HSP90AA1, HSPA9, IDH3A, IMMT, INPPL1, IPO5, IQSEC1, KATNAL1, KCNT1, KGD4, KIFBP, KLF10, KLHL2, KPNA1, LBX1, LEPROTL1, LIN7B, LPIN1, LRWD1, LSM14A, LTBP3, MAF, MAFA, MAMSTR, MAP2K2, MBD2, MCL1, MDH1, MED1, MEMO1, MFAP3, MFSD1, MKKS, MMADHC, MRPL35, MRPL44, MRPL47, MRPS10, MRPS26, MRS2, MTIF2, MTMR10, MTX2, MYO5A, NAA25, NAMPT, NARS1, NDUFAF4, NDUFAF5, NDUFS1, NEU3, NIFK, NIPA2, NKAPD1, NMD3, NMNAT2, NMRAL1, NOLC1, NUDCD1, NUDT14, NUFIP1, NUP35, OBSL1, OSBPL1A, OSGIN2, PACS2, PAX7, PCGF2, PDCD10, PDE8A, PDHA1, PDHX, PDLIM3, PHKA1, PJA2, PLCD3, PLEKHB2, PLIN1, PLPP7, PNO1, PNPLA8, POLR2M, POMGNT1, PPIF, PPP1CB, PPP1R3D, PRELP, PRKACB, PRPF38A, PSEN1, PSMD12, PSMG4, PUM1, QRSL1, RAB18, RAB3GAP1, RABEP2, RALGAPB, RBM18, REXO2, RGS19, RHOT1, RIC1, RIDA, RNF146, RNPEPL1, RPN2, RPS5, RRAS, RRP15, SARAF, SBDS, SDCBP, SDHD, SEC22B, SEC23IP, SELENOT, SERINC1, SF3B3, SHOC2, SIAH1, SIX5, SLC30A6, SLC31A1, SLC35A1, SLC35G1, SLC44A2, SLC75A1, SMG7, SNW1, SOD2, SOD3, SRP9, SRPK1, SRPK3, SUPV3L1, TADA2A, TAPT1, TBC1D15, TBC1D16, TBKBP1, TCEA1, TENT5C, TERF1, TFAM, TFB2M, TFRC, THUMPD1, TIMM17A, TIMM8A, TMEM41B, TMEM52, TOMM20, TPP2, TRAPPC13, TRIM3, TRMT10C, TSC2, TSPAN4, TXNDC9, UBAP1, UBE2D1, UBLCP1, UGP2, UMPS, UQCRC2, UQCRFS1, VDAC2, VGLL2, VPS50, VWA7, WDR26, WNT5B, WRN, WTAP, XPOT, YBX2, YIPF4, ZMYM5, ZNF146, ZNF326, ZNF407, ZNF524, ZRANB1
Column: 12711_2024_882_MOESM10_ESM.xlsx-DE_genes_n_293-DE_genes

Genes (26): ADIPOQ, APCDD1, CARHSP1, DHRS3, DNAJB9, FBXO6, FGFR4, GADD45G, GALNT15, GOT1, KCNT1, LBX1, MAFA, MAMSTR, NEU3, PAX7, PLIN1, PLPP7, SIX5, SOD3, TADA2A, TBC1D16, TBKBP1, TENT5C, TFRC, WNT5B
Column: 12711_2024_882_MOESM11_ESM.xlsx-Sheet1-genes

Paper: PMC10860264
